Paper: PMC4234435
Source: Rummagene, which extracts columns of genes from supplementary tables. Genes are given as human symbols even where the study used another organism, and not in the table's order.

Column: 1471-2164-15-210-S1.xlsx-Table_S2-Unnamed_7
Caption: Genome-wide CNV analysis was conducted on 359 dogs from 30 different breeds (Additional file **1**)  Additional file 1: Table S1Breeds included in the study. Table S2. Genomic regions and genes therein excluded from further CNV analysis due to noisy rawdata. Table S3. Summary of the identified 110 CNVR including the number of affected individuals per breed and the genotype for each of the 351 samples. Table S4. CNVRs selected for qRT-PCR validation, primer sequences and results from the qRT-PCR and the CanineHD genotyping. Table S5. The total list of 26 single breed CNVRs. Table S6. All 202 genes present in the identified 110 CNVRs, where the 20 genes present in the 15 strictly defined singlebreed CNVRs are in grey and the excluded 54 singleton genes are at the bottom of the table. Table S7. Results from GO analysis displaying significant p-values, i.e. 0.05 after multiple correction using g:SCS method. Table S8. Novel CNVRs that are present in >1 sample  Click here for file
Genes (57): LRP2, KLHL41, OSBPL9, HDIP1, CDH19, TUT4, CFAP210, TXNDC12, ZFYVE9, MYO3B, SPC25, G6PC2, DHRS9, PPIG, GPX7, DYNC1I2, GORASP2, CDKN2C, METTL5, DCAF17, KTI12, CC2D1B, TTC39A, UBR3, GAD1, TLK1, PHOSPHO2, NOSTRIN, ZYG11B, ABCB11, PRPF38A, RNF11, COA7, FASTKD1, VPS35, EPS15, MYLK3, SHISAL2A, GPT2, CERS6, C1orf94, DSEL, SSB, ORC1, NRDC, GJB4, CYBRD1, RAB3B, CDH7, SP5, BBS5, STK39, ORC6, GJB5, BTF3L4, METTL8, SHCBP1

Column: 1471-2164-15-210-S1.xlsx-Table_S2-Unnamed_8
Genes (55): KTI12, DSEL, KLHL23, KLHL41, CC2D1B, RAB3B, DYNC1I2, COA7, EPS15, FASTKD1, CDH19, PPIG, CDH7, TXNDC12, OSBPL9, NOSTRIN, SHCBP1, BTF3L4, GAD1, CYBRD1, ZYG11B, GORASP2, TLK1, METTL8, GJB5, G6PC2, TUT4, SPC25, NRDC, GPT2, TTC39A, METTL5, MYO3B, CERS6, GPX7, VPS35, RNF11, UBR3, CDKN2C, DCAF17, CFAP210, DHRS9, ABCB11, SHISAL2A, MYLK3, ZFYVE9, GJB4, ORC6, LRP2, SSB, PRPF38A, ORC1, SP5, STK39, PHOSPHO2

Column: 1471-2164-15-210-S1.xlsx-Table_S5-Unnamed_13
Genes (9): KCND3, PDE3B, CDH18, PRR16, CNTNAP5, MARCO, BHMT, NDUFA12, TRDN

Column: 1471-2164-15-210-S1.xlsx-Table_S6-Unnamed_9
Genes (180): OR52K1, OR8J3, RNPC3, OR5A1, UQCRFS1, CDH18, FBXL13, PAM, SLC52A2, ARHGAP39, PTPRK, GOLM1, LRRC24, FAM185A, LRRC14, RNF146, PLEKHA3, OR52I2, FBXL6, LUZP2, PSMD4, NLRP8, OR4L1, SLC33A2, CNTNAP5, COLEC10, SLC52A1, OR52I1, CCN3, OR51E2, CTSZ, MARCO, BHMT, PDE3B, MAFA, ABT1, F13A1, CPSF1, OR2T2, ZFTRAF1, PRKRA, OR14C36, C2orf42, OR51D1, OR4K15, NTRK2, EXOSC4, OR6C4, NETO1, IFIT2, MTNR1B, TIMCC, SACK1H, KIFC2, ENPP2, RPL7A, ANAPC13, SCRIB, OR14I1, RBM45, NUP155, BTN1A1, JADE1, C4orf33, SLC39A4, PJVK, ZC3H3, TRIM21, STARD4, TAF2, OR52K2, SLC28A3, SPATC1, FOXH1, GPT, CYC1, OSBPL6, RSPO3, PUF60, WDR70, CCDC166, OR4F21, OR2T1, OR2T4, CAMK4, OR51E1, ZNF831, PYCR3, GPAA1, DSCC1, SCLT1, MRPL13, SNTB1, PRR16, GRINA, FKBP7, VPS13C, PLEC, CORIN, FAT3, OR51C1, ECHDC1, CCDC141, OR8U1, OR8K5, REG4, CENPQ, GSDMD, RHPN1, HGH1, PDE11A, WDR97, NRBP2, PRSS16, OR4F3, SHARPIN, ZBTB7C, TIA1, GAPDH, C9orf153, DEPTOR, OR2T35, CBLN2, BTN2A2, OR8J1, MAF1, H2BC15, GAS1, GNAS, MTBP, NELFCD, GCSAML, TONSL, OR2T6, SGPP2, OR5A2, TIGD5, AGTPBP1, BTN2A1, HSF1, NLRP13, H1-3, NAA35, OR2T29, EDN3, GFUS, GLI4, DGAT1, LCORL, MMUT, PPP1R16A, THEMIS, ADCK5, OR2T5, H2AC13, VPS28, PRELID3B, MTCL3, ISCA1, TUT7, OR5AN1, NDUFA12, HMGN4, KCND3, H2BC12, TRDN, TOP3B, OR2T27, TNFRSF11B, FARSB, PCYOX1, MAPK15, TRIM68, OR4F15, EEF1D, ARHGAP27, TTN, ATP5F1E, TUBB1, COL14A1

Column: 1471-2164-15-210-S1.xlsx-Table_S6-Unnamed_10
Genes (183): MTBP, PRR16, WDR70, PPP1R16A, MTNR1B, VPS13C, BTN2A1, OR4K15, GPIHBP1, CNTNAP5, MARCO, NELFCD, ATP5F1E, OR8U1, RNF146, REG4, OR2T5, TRIM21, CDH18, KIFC2, PUF60, IFIT2, PLEC, OR4F16, STARD4, TUT7, F13A1, GRINA, PRKRA, RNPC3, OR4L1, VPS28, MRPL13, ANAPC13, ZNF831, OR14C36, SCX, UQCRFS1, OR6C4, OR2T1, H2AC8, OR2T35, FBXL13, SHARPIN, FKBP7, OR52K2, CYC1, ADCK5, H1-3, TAF2, H2BC12, SCRIB, OR4F29, OSBPL6, OR4F21, PYCR3, FAT3, HMGN4, NETO1, PRELID3B, CBLN2, OR52I2, EEF1D, OR51D1, GOLM1, PCYOX1, OR51E1, RHPN1, OR51E2, ZFTRAF1, TIGD5, SACK1H, ZC3H3, NLRP8, PRSS16, SLC52A1, OR14I1, MAF1, SLC28A3, HSF1, OR4F15, TIMCC, COL14A1, FAM185A, ENPP2, EXOSC4, PSMD4, NUP155, CCDC166, OR4F3, COLEC10, TNFRSF11B, CORIN, GPT, H4C5, OR2T11, JADE1, NRBP2, OR2T27, PDE11A, ARHGAP39, RSPO3, H2AC13, TIA1, MMUT, BTN2A2, ZBTB7C, EDN3, SNTB1, SPATC1, CCDC141, OR51C1, BHMT, MAPK15, CPSF1, ISCA1, BTN1A1, WDR97, GFUS, PJVK, H2BC15, THEMIS, RBM45, TOP3B, CAMK4, FOXH1, SLC33A2, PDE3B, GAPDH, ECHDC1, GPAA1, MAFA, OR2T2, SGPP2, ARHGAP27, PTPRK, PLEKHA3, OR5AN1, OR8J1, DGAT1, CTSZ, OR2T29, H2BC14, OR2T4, DSCC1, SLC52A2, LUZP2, ABT1, KCND3, TRDN, OR8K5, NDUFA12, LRRC24, LCORL, NTRK2, OR2T6, GNAS, OR5A2, FARSB, BOP1, TRIM68, TTN, PAM, FBXL6, OR5A1, TUBB1, OR52I1, DEPTOR, GSDMD, AGTPBP1, NLRP13, OR8J3, SLC39A4, HGH1, SCLT1, TONSL, CENPQ, RPL7A, LRRC14, GLI4, NAA35, OR52K1, GAS1

Column: 1471-2164-15-210.nxml--Gene
Caption: regions were defined that hitherto do not contain any CNVRs despite numerously screened individuals [**4**]  Human-defined dosage sensitive genes within presently identified canine CNVRsTRDNANAPC13LCORLNUP155WDR70CDH18PRR16OR14C36OR14I1OR2T1OR2T11OR2T2OR2T27OR2T29OR2T35OR2T4OR2T5OR2T6PHF17OSBPL6PDE11ARBM45SGPP2
Genes (23): OR14C36, OR14I1, LCORL, OR2T29, OR2T2, OR2T5, OR2T1, OR2T11, ANAPC13, OR2T4, SGPP2, OSBPL6, OR2T6, PRR16, NUP155, OR2T27, RBM45, PDE11A, TRDN, CDH18, JADE1, OR2T35, WDR70
